Paper: PMC6434278
Source: Rummagene, which extracts columns of genes from supplementary tables. Genes are given as human symbols even where the study used another organism, and not in the table's order.

Column: etm-17-04-3155.nxml--Gene_symbols
Caption: 601 genes were extracted as differential expression. The top 40 DEGs are listed in **Table I**  The top 40 (DEGs)UBQLN4KIRRELPOMT1SNAI2CYB5R4ODF2LOC728392ZNHIT3XDHGALR1PIGKPRXPTOV1-AS2SULT1A2ABT1PAQR4PAM16TMEM92-AS1EVX1CD1A
Genes (19): ACKR1 NRXN1 PSTPIP1 HGD HAO2 TMEM8B SLC26A3 ODF1 STK11 SETD3 PRG3 MAPK3 BEGAIN NEO1 RGSL1 C7 ISYNA1 ZNF446 ARMCX4

Column: etm-17-04-3155.nxml--Gene_symbols_1
Genes (18): SNAI2 ODF2 POMT1 CD1A GALR1 LOC728392 SULT1A2 ABT1 ZNHIT3 PAQR4 PAM16 UBQLN4 EVX1 CYB5R4 PIGK KIRREL1 PRX XDH
